Source: Rummagene, which extracts columns of genes from supplementary tables. Genes are given as human symbols even where the study used another organism, and not in the table's order.

Genes (114): SPRY2, LRRC14, ITGA9, RNF115, ZMAT2, GNAO1, PLXNC1, CISD3, HYAL1, IRAK1, AFF3, BICRA, PHF8, RHOQ, PATZ1, TULP1, PHLPP2, RPS14, SLCO3A1, NSUN5, PDCD7, NRIP1, STK40, GBX2, DNAAF9, HDDC2, SRSF2, KCNK12, ITGB8, CAND1, SMC1A, MCMBP, TSPAN18, EIF3J, TRIQK, RIMS2, LARP4B, GRIK3, CPS1, MBTD1, ZNF462, BNC2, MLXIPL, CEP85L, ZMAT5, MBNL1, SPATS2L, CNKSR3, MTRF1L, TMEM229B, LRRC28, HDAC5, CTNNBL1, KDM2A, MAGIX, FAM168A, MED13, AWAT1, ZBTB5, CAMK2N1, SCAMP1, MYL9, HPSE2, CCDC93, DRP2, WWC1, FAM168B, KAT7, MYCBP, C6orf120, CDON, NIPAL4, KLLN, PSD3, TRNP1, TMEM184A, SLC46A1, KMT5B, P2RY2, FOXP2, PAX8, PCNP, CAPN7, ERMP1, TRIM44, HDX, TP53I11, MSH6, OSBP, KMT2D, PIK3CA, PIANP, PPP1R7, TMEM184B, SMAD6, GABRB1, MAT2A, LTB, CEP41, TNMD, JAKMIP2, RALGPS1, TSC22D1, ZNF618, KRAS, EIF5A2, CASP8, TCF21, NDST1, ZBTB20, RAB21, CREB1, RABEP1, KLHL14
Column: 12864_2024_10058_MOESM10_ESM.csv--TargetScan7_2__miR-134-5p_predicted_targets

Paper: PMC10837906
